Gene lists read by software from the paper's tables and supplementary files (Rummagene). Names were converted to human gene symbols, whatever the organism studied; row order is not kept.

Genes (12): AXIN2, EMCN, FMOD, FRZB, FZD7, GAPDH, KLF15, KRT15, MUC5AC, NTRK3, PITX2, TNC
Column: pone.0061833.s004.doc-0-Table_S1_qRT-PCR_Primers
Caption: total of 3 donors were used. The primers used for qRT-PCR are listed in **Table S1**  List of qRT-PCR Primers.(DOC)  Click here for additional data file

Paper: PMC3632514
